Gene lists read by software from the paper's tables and supplementary files (Rummagene). Names were converted to human gene symbols, whatever the organism studied; row order is not kept.

Genes (6): HPRT1 TNFSF14 FILIP1 MMP7 CDKN2B KIT
Column: 41598_2021_84538_MOESM1_ESM.docx-1-Primer_target
Caption: and glycogen, fatty acid synthesis and β-oxidation, and glutamine metabolism, were generated (Supplementary Fig. **S1**)  Supplementary Information

Paper: PMC7933231
